Source: Rummagene, which extracts columns of genes from supplementary tables. Genes are given as human symbols even where the study used another organism, and not in the table's order.

Genes (10): ALYREF CHTOP DDX39B FYTTD1 THOC1 THOC2 THOC3 THOC5 THOC6 ZC3H11A
Column: 41467_2024_45121_MOESM1_ESM.pdf-3-Unnamed_0

Paper: PMC10853216
